Paper: PMC5030169
Gene lists read by software from the paper's tables and supplementary files (Rummagene). Names were converted to human gene symbols, whatever the organism studied; row order is not kept.

Column: v1.xml-Table_3-Symbol
Genes (24): ANPEP CDA CTSV DDR1 DNM1 GAPDH GLA HASPIN HDC HOGA1 KIF3C MMP14 PCSK9 PGC PGD PKLR PNLIPRP2 PNP REN RNASE2 RRM1 SEPTIN3 TDO2 UCHL1

Column: v1.xml-Table_3-Unnamed_3
Genes (24): AGT CDA CSTA DDR1 DNM1 GAPDH GLA H3C15 HDC HOGA1 KIF3C PCSK9 PGC PGD PKLR PNLIPRP2 PNP REN RNH1 RRM1 SEPTIN3 TDO2 TIMP1 UBC

Column: v1.xml-Table_4-Symbol
Genes (24): ACMSD ADH1C ALOX12 AOC1 BHMT CTSE DDC DDX39A EPHB2 EPHB4 GAD1 GPI HK2 HMGCS2 NAMPT NR1I2 NTRK1 PLK1 PYGL RHOC SULT1C2 TH TPH2 UPP1

Column: v1.xml-Table_4-Unnamed_3
Genes (22): ACMSD ADH1C ALOX12 AOC1 ARHGEF11 BHMT CTSE DDC DDX39A EFNB2 GAD1 GPI HK2 HMGCS2 NAMPT NGF NR1I2 PYGL SULT1C2 TH TPH2 UPP1

Column: v1.xml-Table_5-Symbol
Genes (12): AK3 ANK1 CHN1 HOGA1 HPD NCS1 RAP1GAP RHCG SHMT2 STXBP2 THEM5 ZBTB32

Column: v1.xml-Table_5-Unnamed_4
Genes (13): AK5 BCL6 HOGA1 HPDL ILK OVCH1 PPP3CA RAC1 RAP1A RHAG SHMT2 STX1A THEM4

Column: v1.xml-Table_6-Symbol
Genes (30): ADA AKR1B10 ALOX5 AURKA AURKB BUB1 C3 CCNA2 CCNB1 CCNE1 CDC20 CHEK1 CTLA4 CYP2D6 F2 FABP5 HNF4A ITGAM ITGAX KIF11 MAD2L1 MMP12 MMP9 NEK2 NNMT PLK1 TF TOP2A TTK ZAP70

Column: v1.xml-Table_7-Protein
Genes (27): ADAMTS4 AKR1D1 ALDH1L1 ANXA8L1 CHI3L2 EPHA8 ERO1A FBP1 GCKR HASPIN KIF23 KPNA2 MELK ORM1 PARP15 PCK1 PKMYT1 PLCB2 PTPN22 RNASET2 SERPINB3 SERPINB4 SERPIND1 TCN1 TDO2 TIPE2 XDH

Column: v1.xml-Table_8-Symbol
Genes (26): ADH1C ADORA2A C3 CA6 CCNA2 CCNE1 CHEK1 CYP2A6 CYP2D6 EXO1 F2 KIF15 KIFC1 MAD2L1 MELK NEK2 PCK1 PSPH RHCG RRM2 SERPINB3 SERPINB4 SULT4A1 TOP2A TTK XDH
